Gene lists read by software from the paper's tables and supplementary files (Rummagene). Names were converted to human gene symbols, whatever the organism studied; row order is not kept.

Genes (1429): ADNP, AHR, AHRR, AIRE, ALX1, ALX3, ALX4, AR, ARGFX, ARID1A, ARID1B, ARID2, ARID3A, ARID3B, ARID3C, ARID4A, ARID5A, ARID5B, ARNT, ARNT2, ARX, ASCL1, ASCL2, ASCL3, ASCL4, ATF1, ATF2, ATF3, ATF4, ATF5, ATF6, ATF6B, ATF7, ATOH1, ATOH7, ATOH8, BACH1, BACH2, BARHL1, BARHL2, BARX1, BARX2, BATF, BATF2, BATF3, BBX, BCL11A, BCL11B, BCL6, BCL6B, BHLHA15, BHLHA9, BHLHE22, BHLHE23, BHLHE40, BHLHE41, BMAL1, BMAL2, BNC2, BSX, CAMTA1, CAMTA2, CARHSP1, CBFB, CDC5L, CDIP1, CDK1, CDK9, CDX1, CDX2, CDX4, CEBPA, CEBPB, CEBPD, CEBPE, CEBPG, CEBPZ, CERS2, CERS3, CERS4, CERS5, CERS6, CIC, CLOCK, CREB1, CREB3, CREB3L1, CREB3L2, CREB3L3, CREB3L4, CREB5, CREBL2, CREM, CRX, CSDC2, CSDE1, CTCF, CTCFL, CUX1, CUX2, DBP, DBX1, DBX2, DDIT3, DEAF1, DLX1, DLX2, DLX3, DLX4, DLX5, DLX6, DMBX1, DMRT1, DMRT2, DMRT3, DMRTA1, DMRTA2, DMRTB1, DMRTC2, DMTF1, DNAJC1, DNAJC2, DPRX, DRGX, DUXA, E2F1, E2F2, E2F3, E2F4, E2F5, E2F6, E2F7, E2F8, E4F1, EAF2, EBF1, EBF2, EBF3, EBF4, EGR1, EGR2, EGR3, EGR4, EHF, ELF1, ELF2, ELF3, ELF4, ELF5, ELK1, ELK3, ELK4, EMX1, EMX2, EN1, EN2, EOMES, ERF, ERG, ESR1, ESR2, ESRRA, ESRRB, ESRRG, ESX1, ETS1, ETS2, ETV1, ETV2, ETV3, ETV4, ETV5, ETV6, ETV7, EVX1, EVX2, FERD3L, FEV, FEZF1, FEZF2, FIGLA, FIZ1, FLI1, FOS, FOSB, FOSL1, FOSL2, FOXA1, FOXA2, FOXA3, FOXB1, FOXB2, FOXC1, FOXC2, FOXD1, FOXD2, FOXD3, FOXD4, FOXD4L1, FOXD4L5, FOXD4L6, FOXE1, FOXE3, FOXF1, FOXF2, FOXG1, FOXH1, FOXI1, FOXI2, FOXJ1, FOXJ2, FOXJ3, FOXK1, FOXK2, FOXL1, FOXL2, FOXM1, FOXN1, FOXN2, FOXN3, FOXN4, FOXO1, FOXO3, FOXO4, FOXO6, FOXP1, FOXP2, FOXP3, FOXP4, FOXQ1, FOXR1, FOXR2, FOXS1, GABPA, GATA1, GATA2, GATA3, GATA4, GATA5, GATA6, GATAD2B, GBX1, GBX2, GCM1, GCM2, GFI1, GLI1, GLI2, GLI3, GLI4, GLIS1, GLIS2, GLIS3, GMEB1, GMEB2, GRHL1, GRHL2, GRHL3, GSC, GSC2, GSX1, GSX2, GTF3A, GZF1, HAND1, HAND2, HBP1, HDX, HELT, HES1, HES2, HES3, HES4, HES5, HES6, HES7, HESX1, HEY1, HEY2, HEYL, HHEX, HIC1, HIC2, HIF1A, HINFP, HIVEP1, HIVEP2, HIVEP3, HLF, HLX, HMBOX1, HMG20A, HMG20B, HMGB1, HMGB2, HMGB3, HMGXB3, HMGXB4, HMX1, HMX2, HMX3, HNF1A, HNF1B, HNF4A, HNF4G, HOMEZ, HOPX, HOXA1, HOXA10, HOXA11, HOXA13, HOXA2, HOXA3, HOXA4, HOXA5, HOXA6, HOXA7, HOXA9, HOXB1, HOXB13, HOXB2, HOXB3, HOXB4, HOXB5, HOXB6, HOXB7, HOXB8, HOXB9, HOXC10, HOXC11, HOXC12, HOXC13, HOXC4, HOXC5, HOXC6, HOXC8, HOXC9, HOXD1, HOXD10, HOXD11, HOXD12, HOXD13, HOXD3, HOXD4, HOXD8, HOXD9, HSF1, HSF2, HSF4, HSFX2, HSFY2, ID1, ID2, ID3, ID4, IKZF1, IKZF2, IKZF3, IKZF4, IKZF5, INSM1, INSM2, IRF1, IRF2, IRF3, IRF4, IRF5, IRF6, IRF7, IRF8, IRF9, IRX1, IRX2, IRX3, IRX4, IRX5, IRX6, ISL1, ISL2, ISX, JARID2, JDP2, JUN, JUNB, JUND, KAT7, KDM5A, KDM5B, KDM5C, KDM5D, KLF1, KLF10, KLF11, KLF12, KLF13, KLF14, KLF15, KLF16, KLF17, KLF2, KLF3, KLF4, KLF5, KLF6, KLF7, KLF8, KLF9, L3MBTL1, L3MBTL4, LBX1, LBX2, LCOR, LCORL, LEF1, LEUTX, LHX1, LHX2, LHX3, LHX4, LHX5, LHX6, LHX8, LHX9, LIN28A, LIN28B, LITAF, LMX1A, LMX1B, LYL1, MAF, MAFA, MAFB, MAFF, MAFG, MAFK, MAX, MAZ, MBD1, MBD2, MBD3, MBD4, MECOM, MECP2, MEF2A, MEF2B, MEF2C, MEF2D, MEIS1, MEIS2, MEIS3, MEOX1, MEOX2, MESP1, MESP2, MGA, MIER3, MITF, MIXL1, MLX, MLXIP, MLXIPL, MNT, MNX1, MSC, MSGN1, MSX1, MSX2, MTA1, MTA2, MTA3, MTF1, MXD1, MXD3, MXD4, MXI1, MYB, MYBL1, MYBL2, MYC, MYCL, MYCN, MYF5, MYF6, MYNN, MYOD1, MYOG, MYRF, MYSM1, MYT1, MYT1L, MZF1, NANOG, NCOR1, NCOR2, NEUROD1, NEUROD2, NEUROD4, NEUROD6, NEUROG1, NEUROG2, NEUROG3, NFAT5, NFATC1, NFATC2, NFATC3, NFATC4, NFE2, NFE2L1, NFE2L2, NFE2L3, NFIA, NFIB, NFIC, NFIL3, NFIX, NFKB1, NFKB2, NFX1, NFXL1, NFYA, NFYB, NFYC, NHLH1, NHLH2, NKX3-1, NOBOX, NOTO, NPAS1, NPAS2, NPAS3, NPAS4, NR0B1, NR0B2, NR1D1, NR1D2, NR1H2, NR1H3, NR1I2, NR1I3, NR2C1, NR2C2, NR2E1, NR2E3, NR2F1, NR2F2, NR2F6, NR3C1, NR3C2, NR4A1, NR4A2, NR4A3, NR5A1, NR5A2, NR6A1, NRF1, NRL, NSD2, OLIG1, OLIG2, OLIG3, ONECUT1, ONECUT2, ONECUT3, OSR1, OSR2, OTP, OTX1, OTX2, OVOL1, OVOL2, OVOL3, PATZ1, PAX1, PAX2, PAX3, PAX4, PAX5, PAX6, PAX7, PAX8, PAX9, PBRM1, PBX1, PBX2, PBX3, PBX4, PCNA, PDX1, PGR, PHOX2A, PHOX2B, PIAS1, PIAS2, PIAS3, PIAS4, PITX1, PITX2, PITX3, PKNOX1, PKNOX2, PLAG1, PLAGL1, PLAGL2, PMS1, POLR2A, POLR2D, POU1F1, POU2F1, POU2F2, POU2F3, POU3F1, POU3F2, POU3F3, POU3F4, POU4F1, POU4F2, POU4F3, POU5F1, POU5F1B, POU6F1, POU6F2, PPARA, PPARD, PPARG, PRDM1, PRDM12, PRDM13, PRDM14, PRDM15, PRDM16, PRDM2, PRDM4, PRDM5, PRDM6, PRDM8, PRDM9, PROP1, PROX1, PROX2, PRRX1, PRRX2, PTF1A, RARA, RARB, RARG, RAX, RAX2, RBAK, RCOR1, RCOR2, RCOR3, REL, RELA, RELB, REPIN1, RERE, REST, RFX1, RFX2, RFX3, RFX4, RFX5, RFX6, RFX7, RHOXF1, RHOXF2B, RNF138, RORA, RORB, RORC, RPA3, RPL23A, RREB1, RUNX1, RUNX2, RUNX3, RXRA, RXRB, RXRG, SALL1, SALL2, SALL3, SALL4, SATB1, SATB2, SCRT1, SCRT2, SCX, SEBOX, SETDB1, SETDB2, SHOX, SHOX2, SIM1, SIX1, SIX2, SIX3, SIX4, SIX5, SIX6, SMAD1, SMAD2, SMAD3, SMAD4, SMAD5, SMAD6, SMAD7, SMAD9, SMARCE1, SNAI1, SNAI2, SNAI3, SNAPC4, SOHLH1, SOHLH2, SOX1, SOX10, SOX11, SOX12, SOX13, SOX14, SOX15, SOX17, SOX18, SOX2, SOX21, SOX3, SOX30, SOX4, SOX5, SOX6, SOX7, SOX8, SOX9, SP1, SP100, SP110, SP140, SP140L, SP2, SP3, SP4, SP5, SP6, SP7, SP8, SP9, SPDEF, SPI1, SPIB, SPIC, SPZ1, SREBF1, SREBF2, SRF, SRY, SSRP1, ST18, STAT1, STAT2, STAT3, STAT4, STAT5A, STAT5B, STAT6, SUB1, TADA2A, TADA2B, TAL1, TAL2, TBR1, TBX1, TBX10, TBX15, TBX18, TBX19, TBX2, TBX20, TBX21, TBX22, TBX3, TBX4, TBX5, TBX6, TBXT, TCF12, TCF15, TCF21, TCF23, TCF3, TCF4, TCF7, TCF7L1, TCF7L2, TEAD1, TEAD2, TEAD3, TEAD4, TEF, TERB1, TERF1, TERF2, TFAM, TFAP2A, TFAP2B, TFAP2C, TFAP2D, TFAP2E, TFAP4, TFCP2, TFCP2L1, TFDP1, TFDP2, TFDP3, TFE3, TFEB, TFEC, TGIF1, TGIF2, TGIF2LX, TGIF2LY, THAP1, THAP10, THAP11, THAP12, THAP2, THAP3, THAP4, THAP5, THAP6, THAP7, THAP8, THAP9, THRA, THRB, TLX1, TLX2, TLX3, TOX, TOX2, TOX3, TOX4, TP53, TP63, TP73, TRERF1, TRPS1, TSC22D1, TSC22D2, TSC22D3, TSC22D4, TSHZ1, TSHZ3, TTF1, TUB, TULP1, TULP2, TULP3, TULP4, TWIST1, TWIST2, UBP1, UBTF, UBTFL1, UNCX, USF1, USF2, USF3, VAX1, VAX2, VDR, VENTX, VEZF1, VSX1, VSX2, WT1, XBP1, YBX1, YBX2, YBX3, YY1, YY2, ZBED1, ZBED2, ZBED3, ZBED4, ZBTB1, ZBTB10, ZBTB11, ZBTB12, ZBTB14, ZBTB16, ZBTB17, ZBTB18, ZBTB2, ZBTB20, ZBTB21, ZBTB24, ZBTB25, ZBTB26, ZBTB3, ZBTB32, ZBTB33, ZBTB34, ZBTB35, ZBTB37, ZBTB38, ZBTB4, ZBTB40, ZBTB41, ZBTB42, ZBTB43, ZBTB44, ZBTB45, ZBTB46, ZBTB47, ZBTB48, ZBTB49, ZBTB6, ZBTB7A, ZBTB7B, ZBTB7C, ZBTB8A, ZEB1, ZEB2, ZFAT, ZFHX3, ZFHX4, ZFP1, ZFP14, ZFP2, ZFP28, ZFP3, ZFP30, ZFP36, ZFP36L1, ZFP37, ZFP41, ZFP42, ZFP57, ZFP62, ZFP64, ZFP69, ZFP69B, ZFP82, ZFP90, ZFP91, ZFP92, ZFPM1, ZFPM2, ZFX, ZFY, ZGLP1, ZHX1, ZHX2, ZHX3, ZIC1, ZIC2, ZIC3, ZIC4, ZIC5, ZIK1, ZIM2, ZIM3, ZKSCAN1, ZKSCAN2, ZKSCAN3, ZKSCAN4, ZKSCAN5, ZKSCAN7, ZKSCAN8, ZMIZ1, ZMIZ2, ZNF10, ZNF100, ZNF101, ZNF107, ZNF112, ZNF114, ZNF117, ZNF12, ZNF121, ZNF124, ZNF132, ZNF133, ZNF134, ZNF135, ZNF136, ZNF138, ZNF14, ZNF140, ZNF141, ZNF142, ZNF143, ZNF146, ZNF148, ZNF154, ZNF155, ZNF157, ZNF16, ZNF160, ZNF165, ZNF169, ZNF17, ZNF174, ZNF175, ZNF177, ZNF18, ZNF180, ZNF181, ZNF182, ZNF184, ZNF189, ZNF19, ZNF195, ZNF197, ZNF2, ZNF20, ZNF200, ZNF202, ZNF205, ZNF207, ZNF208, ZNF211, ZNF212, ZNF213, ZNF214, ZNF215, ZNF217, ZNF219, ZNF22, ZNF221, ZNF222, ZNF223, ZNF224, ZNF225, ZNF226, ZNF227, ZNF229, ZNF23, ZNF230, ZNF232, ZNF233, ZNF234, ZNF235, ZNF236, ZNF239, ZNF24, ZNF248, ZNF25, ZNF250, ZNF251, ZNF253, ZNF254, ZNF256, ZNF257, ZNF26, ZNF263, ZNF264, ZNF266, ZNF267, ZNF268, ZNF273, ZNF274, ZNF275, ZNF276, ZNF277, ZNF28, ZNF280D, ZNF281, ZNF282, ZNF283, ZNF284, ZNF285, ZNF286A, ZNF287, ZNF292, ZNF296, ZNF3, ZNF30, ZNF300, ZNF302, ZNF304, ZNF311, ZNF317, ZNF318, ZNF319, ZNF32, ZNF320, ZNF322, ZNF324, ZNF324B, ZNF329, ZNF331, ZNF333, ZNF334, ZNF335, ZNF337, ZNF33A, ZNF33B, ZNF34, ZNF341, ZNF343, ZNF345, ZNF347, ZNF35, ZNF354A, ZNF354B, ZNF354C, ZNF358, ZNF362, ZNF366, ZNF367, ZNF37A, ZNF382, ZNF383, ZNF384, ZNF391, ZNF394, ZNF396, ZNF397, ZNF398, ZNF407, ZNF408, ZNF41, ZNF410, ZNF414, ZNF415, ZNF416, ZNF417, ZNF418, ZNF419, ZNF420, ZNF423, ZNF425, ZNF426, ZNF429, ZNF43, ZNF430, ZNF431, ZNF432, ZNF433, ZNF436, ZNF439, ZNF44, ZNF440, ZNF441, ZNF442, ZNF443, ZNF444, ZNF445, ZNF446, ZNF449, ZNF45, ZNF454, ZNF460, ZNF461, ZNF467, ZNF468, ZNF470, ZNF471, ZNF473, ZNF479, ZNF48, ZNF480, ZNF483, ZNF484, ZNF485, ZNF486, ZNF490, ZNF491, ZNF492, ZNF493, ZNF496, ZNF497, ZNF500, ZNF501, ZNF502, ZNF503, ZNF506, ZNF507, ZNF510, ZNF512B, ZNF513, ZNF514, ZNF516, ZNF517, ZNF519, ZNF521, ZNF524, ZNF526, ZNF527, ZNF528, ZNF529, ZNF530, ZNF532, ZNF534, ZNF536, ZNF540, ZNF541, ZNF543, ZNF544, ZNF546, ZNF547, ZNF548, ZNF549, ZNF550, ZNF551, ZNF552, ZNF554, ZNF555, ZNF556, ZNF557, ZNF558, ZNF559, ZNF560, ZNF561, ZNF562, ZNF563, ZNF564, ZNF565, ZNF566, ZNF567, ZNF568, ZNF569, ZNF57, ZNF570, ZNF571, ZNF572, ZNF573, ZNF574, ZNF575, ZNF576, ZNF577, ZNF579, ZNF580, ZNF581, ZNF582, ZNF583, ZNF584, ZNF585A, ZNF585B, ZNF586, ZNF587, ZNF589, ZNF592, ZNF593, ZNF594, ZNF596, ZNF597, ZNF599, ZNF600, ZNF606, ZNF607, ZNF610, ZNF611, ZNF613, ZNF614, ZNF615, ZNF616, ZNF619, ZNF620, ZNF621, ZNF623, ZNF624, ZNF625, ZNF626, ZNF627, ZNF628, ZNF629, ZNF630, ZNF639, ZNF641, ZNF646, ZNF648, ZNF649, ZNF652, ZNF653, ZNF655, ZNF658, ZNF660, ZNF662, ZNF664, ZNF665, ZNF667, ZNF668, ZNF669, ZNF670, ZNF671, ZNF672, ZNF674, ZNF675, ZNF676, ZNF677, ZNF678, ZNF679, ZNF680, ZNF681, ZNF682, ZNF683, ZNF684, ZNF687, ZNF688, ZNF689, ZNF691, ZNF692, ZNF695, ZNF696, ZNF697, ZNF699, ZNF7, ZNF70, ZNF700, ZNF701, ZNF703, ZNF705A, ZNF705D, ZNF705G, ZNF706, ZNF707, ZNF708, ZNF709, ZNF71, ZNF710, ZNF711, ZNF713, ZNF714, ZNF716, ZNF717, ZNF726, ZNF732, ZNF736, ZNF737, ZNF74, ZNF740, ZNF746, ZNF749, ZNF75A, ZNF75D, ZNF76, ZNF763, ZNF764, ZNF765, ZNF766, ZNF768, ZNF77, ZNF770, ZNF771, ZNF772, ZNF773, ZNF774, ZNF775, ZNF776, ZNF777, ZNF778, ZNF780A, ZNF780B, ZNF782, ZNF783, ZNF784, ZNF785, ZNF786, ZNF787, ZNF789, ZNF79, ZNF790, ZNF791, ZNF792, ZNF793, ZNF799, ZNF8, ZNF80, ZNF800, ZNF805, ZNF808, ZNF81, ZNF813, ZNF814, ZNF816, ZNF821, ZNF823, ZNF827, ZNF83, ZNF831, ZNF836, ZNF837, ZNF84, ZNF841, ZNF844, ZNF845, ZNF846, ZNF85, ZNF852, ZNF860, ZNF865, ZNF875, ZNF878, ZNF879, ZNF880, ZNF90, ZNF91, ZNF92, ZNF93, ZNF98, ZNF99, ZPR1, ZSCAN1, ZSCAN10, ZSCAN12, ZSCAN16, ZSCAN2, ZSCAN20, ZSCAN21, ZSCAN22, ZSCAN23, ZSCAN25, ZSCAN26, ZSCAN29, ZSCAN30, ZSCAN31, ZSCAN32, ZSCAN4, ZSCAN5A, ZSCAN5B, ZSCAN9, ZXDA, ZXDB, ZXDC, ZZZ3
Column: jci-132-160767-s180.xlsx-Sheet1-Unnamed_0
Caption: Supplemental table 1

Genes (197): ACBD3, ACTB, ADAM22, ADAP1, AMZ2, ANGEL2, ANKRD13D, ANP32E, AP5S1, ARNT, ASF1A, ASXL1, ATP8B2, B3GALNT2, BCL2L1, BCR, BHLHE40, BNIP2, BRI3BP, C1GALT1, CACYBP, CAPN10, CARHSP1, CBFA2T3, CBLL1, CBX4, CCDC88C, CCL3, CCNG2, CCNL1, CCSAP, CD164, CD38, CD55, CD74, CD79A, CDC73, CDK13, CDKN1B, CDKN2D, CLMB, CLTC, COP1, CTBP2, CUL1, CXCR4, CYBA, CYBC1, DAZAP1, DCAF6, DDB2, DEF8, DEGS1, DENND4B, DESI2, DIPK2A, DOK3, DUSP10, DUSP12, EEF1A1, EHD1, EIF3D, ELL, ENAH, FAM20B, FBXL17, FCER2, FCRLA, FDX1, FGD2, FNDC3A, FOXP1, FUS, GLUL, GSAP, GSK3B, GTF2I, GTF2IRD2B, H3-3A, HDGF, HNRNPA2B1, IFNLR1, IGLL1, INTS1, INTS6, INTS7, IQGAP2, KAZALD1, LAMA5, LBR, LFNG, LGR6, LNPEP, LRRK2, LY86, LYL1, LZTS2, MAP3K5, MCL1, MCOLN2, MEF2D, MKNK2, MRPL24, MS4A1, MYBPH, MYO1G, NBPF10, NCOA2, NEK7, NLRC5, NRROS, NSD3, NUDT17, NUDT4, OAZ1, PAPOLB, PATZ1, PAX5, PDCD1, PIK3AP1, PILRB, PLD4, PLEKHA1, POLD4, PON2, POU2F1, PPFIBP2, PPM1G, PPP1R15B, PRKRIP1, PYGO2, RABIF, RAP2B, RASGEF1B, RASGRP2, RCSD1, RFC2, RFX5, RGS19, RHEX, RIMS3, RNF34, RO60, RUMY2, RUMY4, S100A11, S100A13, S1PR4, SDE2, SELPLG, SERHL2, SF3B4, SFT2D2, SH2B2, SH3TC1, SLC25A23, SLC35F5, SLC39A6, SLC39A8, SMARCD2, SOCS1, SPG21, SRP9, STIM2, STX7, SUCO, SYPL1, TAB1, TAF13, TAF4B, TCF3, TCIRG1, TESK1, TFRC, TIMM44, TIPARP, TMEM18, TMEM243, TNFSF9, TOB2, TOMM20, TOR3A, TRIB1, TTC9C, TXNIP, U2AF2, UBAP2, UBR4, UMODL1, USF1, WASHC4, WDFY4, ZBTB18, ZC3HAV1, ZNF428, ZNF639, ZSWIM6
Column: jci-132-160767-s182.xlsx-All_4_TF_assicuated-NADK
Caption: Supplemental table 3

Genes (1749): AAMDC, AARSD1, ABCA1, ABCA7, ABCC10, ABCF3, ABI2, ABL1, ABRAXAS1, ACAD11, ACADSB, ACBD3, ACLY, ACO2, ACOX3, ACTB, ACTL6A, ACVR1B, ACY3, ADA, ADAM15, ADAM17, ADAM22, ADAP1, ADARB1, ADARB2, ADD2, ADISSP, ADNP2, ADO, ADORA1, ADORA2A, ADRB2, ADSL, AGA, AGBL5, AGO2, AGPAT2, AHCYL1, AHCYL2, AHDC1, AIDA, AIRIM, AK4, AK7, AK9, AKAP13, AKAP5, AKAP8L, AKNA, AKR1B1, ALDH16A1, ALDH3B1, ALDH5A1, ALDH9A1, ALOXE3, AMACR, AMD1, AMPD3, AMZ2, ANGEL2, ANKLE2, ANKMY2, ANKRD13B, ANKRD13D, ANKRD16, ANKRD33B, ANKRD36, ANKRD45, ANKRD65, ANP32E, ANXA2, ANXA6, AP1G1, AP3S1, AP4M1, AP5S1, APBB1IP, APBB3, APIP, APLP1, APOBEC2, APOC2, APOO, APRT, ARF4, ARF5, ARFGAP1, ARFIP1, ARHGAP30, ARHGAP4, ARHGEF17, ARHGEF3, ARID3A, ARID5A, ARIH1, ARL11, ARL14EP, ARL3, ARL6IP1, ARL6IP5, ARL8A, ARMC2, ARNT, ARPC1B, ARPC4-TTLL3, ARRB2, ARSG, ASB10, ASCL2, ASF1A, ASPSCR1, ASXL1, ATAD3A, ATF2, ATG16L2, ATG3, ATL3, ATP11B, ATP2A3, ATP5ME, ATP5PB, ATP6V0E1, ATP6V1G1, ATP8B2, ATP8B3, ATPSCKMT, ATXN2L, ATXN3, ATXN7L2, AUH, AURKAIP1, AVPI1, B3GALNT2, B3GNT7, B4GALT1, B4GALT3, BABAM1, BAD, BAHCC1, BATF2, BATF3, BAX, BAZ1A, BAZ2A, BAZ2B, BBIP1, BCAP31, BCAT2, BCL2L1, BCL3, BCL7B, BCR, BGLAP, BHLHE40, BIN2, BLNK, BLOC1S6, BMP8A, BMP8B, BNIP2, BOLA1, BOP1, BORCS6, BPGM, BPHL, BRI3BP, BRINP2, BRINP3, BRMS1L, BROX, BRPF3, BRWD1, BSPRY, BST2, BTF3L4, BTG2, BTN2A1, BUB3, C10orf143, C15orf62, C16orf54, C16orf96, C17orf58, C1GALT1, C1QTNF8, C21orf58, C22orf39, C2CD4A, C2orf42, C2orf69, C5AR1, C5orf15, C8orf44-SGK3, CACFD1, CACNG8, CACYBP, CALCOCO2, CALR, CAMTA2, CAND1, CAND2, CAP1, CAPN1, CAPN10, CAPRIN1, CARD19, CARHSP1, CARM1, CARS1, CASP6, CASP7, CASP8, CBFA2T3, CBFB, CBLL1, CBLN3, CBX3, CBX4, CCDC102A, CCDC107, CCDC146, CCDC154, CCDC159, CCDC167, CCDC184, CCDC40, CCDC69, CCDC78, CCDC85C, CCDC88C, CCL3, CCL4, CCM2, CCND1, CCNDBP1, CCNE2, CCNG2, CCNL1, CCR10, CCSAP, CD164, CD19, CD22, CD244, CD248, CD38, CD55, CD59, CD70, CD72, CD74, CD79A, CD79B, CD99L2, CDC20, CDC20B, CDC25C, CDC42BPB, CDC42EP2, CDC42EP3, CDC42SE2, CDC73, CDHR2, CDK10, CDK13, CDK17, CDKN1B, CDKN1C, CDKN2AIP, CDKN2D, CDON, CDS2, CDV3, CEACAM5, CELF1, CENPM, CEP126, CEP57L1, CEP76, CEP85, CFAP119, CFAP126, CFAP276, CFDP1, CFLAR, CGAS, CHAC2, CHAF1A, CHCHD10, CHCHD3, CHIT1, CHPT1, CHRAC1, CIB1, CIBAR2, CIP2A, CLASP2, CLCN4, CLIC4, CLMB, CLN3, CLNS1A, CLPX, CLTC, CMTM5, CMTM7, CMTM8, CMTR2, CNKSR2, CNN3, CNNM2, CNOT1, CNP, CNPY4, CNST, COA6, COA7, COCH, COL20A1, COL9A2, COLGALT1, COMMD5, COMMD8, COP1, COPG2, COPS7B, COQ10A, COQ9, CORO1C, CORO2B, COX14, COXFA4, COXFA4L2, CPLANE1, CPLANE2, CPNE2, CPXM1, CRACR2B, CRAT, CREB1, CREB3, CREB3L2, CREM, CRIP1, CRIP2, CRIP3, CRY1, CRY2, CRYGN, CS, CSK, CSNK1G2, CTBP2, CTBS, CTDNEP1, CTDSP2, CTNNA1, CTSZ, CUL1, CUX1, CWC25, CXCR4, CYB561D1, CYB5D2, CYBA, CYBC1, CYP2W1, CYREN, CYTH1, D2HGDH, DAG1, DAP, DAZAP1, DCAF11, DCAF16, DCAF17, DCAF4, DCAF6, DCAKD, DDB2, DDIT3, DDIT4, DDTL, DDX20, DDX31, DDX55, DEF8, DEGS1, DENND11, DENND3, DENND4A, DENND4B, DENND6A, DEPTOR, DERL3, DESI2, DEXI, DGKH, DHFR2, DHX35, DIAPH2, DIPK1A, DIPK2A, DIS3L, DIS3L2, DISC1, DLL1, DLL3, DLL4, DLST, DLX2, DNA2, DNAJB2, DNAJC17, DNAJC27, DOCK9, DOK3, DORIP1, DPM2, DPYSL5, DRC8, DSTYK, DTNBP1, DTWD1, DTX1, DTX2, DUS1L, DUSP1, DUSP10, DUSP12, DUSP18, DUSP22, DUSP5, DVL3, DYNC2I1, DYNC2LI1, DYNLT1, DYRK1B, E2F1, E2F2, EBAG9, ECI2, EDEM3, EEF1A1, EEF1AKMT2, EEF2K, EEF2KMT, EEPD1, EFCAB6, EFNA3, EGR1, EHBP1L1, EHD1, EIF1AD, EIF2B1, EIF2S2, EIF3B, EIF3D, EIF3G, EIF4G2, ELAPOR2, ELL, ELP5, EMB, EML3, ENAH, ENPP7, ENTPD6, ENTREP3, EPB41L2, EPB41L5, EPHB2, EPOP, ERGIC1, ERLIN1, ERMAP, ESAM, ESR2, ESYT2, ETFA, ETV5, EXO1, EXOC5, EXOC6B, EXOSC4, EXOSC5, F8, FAIM, FAM117B, FAM135A, FAM163B, FAM185A, FAM204A, FAM20B, FAM227B, FAM234B, FAM76A, FAM86B1, FAM86B2, FAM91A1, FANCE, FANCG, FASTKD1, FBRS, FBXL17, FBXL4, FBXL6, FBXL8, FBXO22, FBXO3, FBXO31, FBXO46, FCER2, FCGR2B, FCGR2C, FCMR, FCRLA, FDX1, FERMT3, FGD2, FGGY, FHIT, FHL1, FHOD1, FKBP7, FLCN, FLOT2, FLT3LG, FMC1-LUC7L2, FMNL1, FNDC11, FNDC3A, FNDC5, FNTA, FOXE1, FOXH1, FOXK2, FOXP1, FTH1, FUS, FUT7, FXYD2, FYCO1, FYN, FZD1, G6PD, GAB1, GAB3, GABARAPL2, GADD45A, GADD45B, GALK1, GALNT1, GALNT10, GALNT14, GALNT7, GALT, GATAD2B, GATD3, GBA1, GBA2, GBE1, GCC2, GCSAM, GDF11, GEN1, GFPT1, GFUS, GGA1, GGT5, GGTA1, GH1, GIGYF1, GIMAP8, GINM1, GJA5, GLI4, GLRX, GLTPD2, GLUL, GMIP, GMPR2, GNAI3, GNAZ, GNB1, GNB2, GNG13, GNG7, GNGT2, GOLGA1, GOLM2, GOT2, GPAM, GPATCH8, GPBP1L1, GPER1, GPM6A, GPR146, GPR148, GPR155, GPR63, GPSM1, GPT2, GRAP, GRAP2, GRAPL, GRHPR, GRWD1, GSAP, GSK3B, GSTM2, GTF2F1, GTF2I, GTF2IRD2, GTF2IRD2B, GTF3C2, GTSE1, GYG1, H2AC20, H2AC21, H3-3A, H3-3B, H6PD, HACD3, HAPSTR1, HASPIN, HBEGF, HBP1, HCFC1, HCFC2, HCST, HDAC1, HDDC3, HDGF, HDIP1, HECTD4, HEMK1, HERPUD1, HES1, HEXIM1, HIP1, HIVEP2, HMCES, HMGB2, HMGN3, HMOX2, HNRNPA2B1, HNRNPH1, HNRNPL, HPD, HPS1, HPS6, HSD17B12, HSF1, HSPA9, HSPH1, HUS1, HUWE1, HYAL4, IBA57, ICMT, IDE, IDH2, IFITM1, IFNAR2, IFNLR1, IFT20, IFT57, IFT81, IGF2BP1, IGFN1, IGLL1, IGLL5, IKBIP, IL17C, IL21R, IL6ST, IMMT, ING1, INO80E, INPP5D, INPPL1, INSC, INSR, INTS1, INTS14, INTS3, INTS6, INTS6L, INTS7, IPMK, IQCE, IQGAP2, IQSEC1, IRAG2, IRF1, IRF2BPL, ITFG2, ITGA4, ITGB2, ITM2B, ITPK1, ITPR2, ITPRID2, IVNS1ABP, JADE2, JAM2, JSRP1, JUNB, JUND, KANK1, KANSL1L, KATNBL1, KAZALD1, KCNJ12, KCNMB3, KCNMB4, KCTD13, KCTD17, KDM6B, KIAA0319, KIAA1191, KIF13A, KIF21A, KIFAP3, KLF12, KLF13, KLHDC10, KLHDC2, KLHL18, KLHL24, KLHL30, KLHL9, KNL1, KPNA1, KRABD4, KRI1, KRTAP10-3, KRTAP5-1, KTI12, L2HGDH, LAGE3, LAMA5, LAMC1, LAMTOR2, LAPTM5, LARS1, LBR, LCK, LCN12, LCN15, LCN6, LCN8, LCORL, LDB1, LDB3, LDLR, LEFTY1, LENG9, LETMD1, LFNG, LGALS3BP, LGR6, LIAT1, LIG3, LILRA4, LIME1, LIMK2, LIN9, LIX1L, LMBR1, LMNB1, LNPEP, LONRF3, LPCAT3, LPGAT1, LRCH3, LRCH4, LRPAP1, LRRC14B, LRRC26, LRRC31, LRRC32, LRRC34, LRRC37A3, LRRC42, LRRC56, LRRC73, LRRC74B, LRRC8B, LRRFIP2, LRRK2, LRWD1, LSP1, LTK, LY86, LYL1, LYSMD1, LYSMD3, LZTS2, LZTS3, MAD2L1BP, MAD2L2, MADCAM1, MAFA, MAMSTR, MAN1A1, MAP1B, MAP1LC3B2, MAP2K3, MAP3K21, MAP3K3, MAP3K4, MAP3K5, MAP4K1, MAP4K2, MAP9, MAPK10, MAPK12, MAPK1IP1L, MAPK8, MAPK9, MAPKBP1, MARCKS, MARCKSL1, MARVELD1, MAX, MBD6, MBTPS1, MCL1, MCOLN2, MED14, MEF2B, MEF2D, MEGF8, MEIG1, MELTF, METTL21A, METTL23, MFGE8, MFN1, MICOS13, MICU2, MIER1, MKNK2, MKRN1, MLEC, MLF2, MLLT1, MLX, MNT, MORC3, MOSPD1, MPHOSPH6, MPHOSPH9, MPP7, MPV17L2, MPZ, MRM1, MRPL24, MRPL34, MRPL42, MRPL55, MRPS12, MS4A1, MSANTD3, MSANTD4, MSN, MTCH1, MTF1, MTFR1, MTHFD1, MTHFD1L, MTMR1, MTMR12, MTMR14, MTMR4, MTMR6, MTSS1, MTX1, MUL1, MXD1, MXI1, MYADM, MYBL1, MYBL2, MYBPC2, MYBPH, MYH6, MYH9, MYL4, MYO15A, MYO1G, MYO3A, MYORG, MZB1, MZT1, N4BP1, N4BP3, NAA16, NAA25, NAA30, NAA35, NAAA, NAB2, NACA, NACC1, NADK, NAGA, NAGLU, NAPA, NBEAL2, NBPF10, NBPF15, NCBP2, NCBP2AS2, NCF4, NCLN, NCOA2, NCOA3, NCOR2, NCSTN, NDRG4, NDUFA10, NDUFA5, NDUFAF3, NDUFAF4, NDUFB2, NDUFC1, NDUFV1, NECAP1, NEIL1, NEIL2, NEK7, NEK8, NEMP2, NEURL1B, NEURL2, NEURL4, NFATC3, NFATC4, NFKB2, NFYA, NHLRC2, NHLRC4, NIBAN3, NIN, NKD2, NKX2-3, NLRC3, NLRC5, NMD3, NME4, NOCT, NOTCH1, NPTX1, NQO1, NR2C2, NR2F6, NRP2, NRROS, NSD1, NSD3, NT5DC3, NTMT1, NTN3, NTPCR, NUCKS1, NUDT17, NUDT19, NUDT4, NUDT7, NUMB, NUMBL, NUP62, NUP88, NUTF2, OAZ1, ODAD1, ODF2, OGDH, OGFRL1, OGG1, OIP5, OPN3, OPRK1, OR2L13, OSBPL3, OSCP1, P2RX4, P2RX6, P4HB, PABPN1L, PACC1, PACS1, PACSIN2, PACSIN3, PADI1, PADI2, PAG1, PAGR1, PAK2, PALB2, PAN2, PANK2, PAPOLA, PAPOLB, PAPOLG, PAQR4, PARN, PARP1, PARP15, PARP16, PARP8, PATZ1, PAX5, PCARE, PCGF1, PCGF2, PCGF3, PCK2, PCMT1, PCNX4, PCSK4, PCSK7, PDCD1, PDE4A, PDE9A, PDIA4, PDXDC1, PDXP, PEA15, PELI3, PERM1, PEX10, PEX2, PFAS, PFKL, PFKM, PGAP6, PGBD2, PGLS, PGPEP1, PHACTR4, PHB2, PHF23, PHF3, PHLPP1, PHYH, PHYHD1, PI4KB, PIAS3, PIBF1, PICALM, PIGF, PIGO, PIGS, PIGV, PIGZ, PIH1D1, PIK3AP1, PIK3C2A, PIK3R2, PIK3R3, PIK3R5, PILRB, PIM3, PIP5KL1, PITPNB, PKN2, PLA2G1B, PLA2G6, PLD4, PLEC, PLEKHA1, PLEKHA2, PLEKHA3, PLEKHA8, PLEKHG2, PLEKHH3, PLEKHM2, PLGRKT, PLPBP, PLS1, PLSCR3, PLXNA2, PLXNA3, PLXNB2, PMEPA1, PMS2, PMVK, PNKD, PNPLA6, PNPT1, PNRC1, POC1A, POC5, POFUT1, POFUT3, POGK, POGZ, POLD4, POLDIP3, POLL, POLR1G, POLR2J, POLR3E, POMP, POMT1, PON2, POP7, POPDC1, POU2AF1, POU2F1, POU2F2, PPEF2, PPFIBP2, PPIG, PPIL1, PPIL2, PPM1B, PPM1G, PPP1R15B, PPP1R21, PPP1R35, PPP1R3D, PPP1R9B, PPP2CA, PPP3CB, PPP4R2, PPP6C, PPTC7, PRAME, PRC1, PRCD, PRCP, PRDM10, PRDM15, PRDM7, PREX1, PRKAG1, PRKAG2, PRKAG3, PRKCD, PRKCG, PRKCSH, PRKD2, PRKRIP1, PRKX, PRMT1, PROCA1, PRPF38B, PRPF39, PRPF6, PRPSAP2, PRR14, PRRT2, PSMA4, PSMB3, PSMD4, PSRC1, PTGES3L, PTP4A2, PTPN2, PTPRCAP, PTRH2, PUM1, PUSL1, PWWP2A, PWWP2B, PXMP4, PYGO2, QPCTL, QPRT, QTMAN, QTRT1, R3HCC1, R3HDM1, RAB10, RAB1B, RAB26, RAB29, RAB36, RAB3A, RAB5IF, RABEP2, RABGAP1L, RABIF, RABL3, RAC2, RACK1, RAD9A, RALA, RAN, RAP2B, RAPGEF1, RASAL2, RASGEF1B, RASGRP1, RASGRP2, RASSF1, RASSF2, RAVER1, RB1, RBCK1, RBFA, RBL1, RBM38, RBM39, RBM4, RCOR1, RCSD1, RELCH, RELL1, REXO1, RFC2, RFTN1, RFX5, RGS16, RGS19, RHEX, RHOC, RHOG, RHOQ, RIC1, RIMS3, RIN1, RINT1, RNASEH2A, RNF114, RNF13, RNF144B, RNF212, RNF34, RNF41, RNF44, RNPEP, RO60, RPL13A, RPL27, RPL27A, RPL32, RPL7, RPL7L1, RPRD2, RPS11, RPS13, RPS3, RPS6KB1, RPUSD4, RREB1, RRM2, RRM2B, RRP1, RRP7A, RSL24D1, RTBDN, RTCA, RTF2, RTKN, RTN3, RTN4, RUMY1, RUMY2, RUMY4, RXFP4, S100A11, S100A13, S1PR4, SAMD9, SAP30BP, SAPCD2, SASH3, SAXO6, SAYSD1, SBF1, SCAMP2, SCD, SCMH1, SDCBP2, SDCCAG8, SDE2, SDHC, SEC11C, SEC14L2, SEC61B, SECISBP2L, SELENOI, SELPLG, SEMA4A, SEMA4B, SEPHS1, SERF2, SERGEF, SERHL2, SERPINI1, SERTAD3, SESN2, SETD1B, SETDB1, SF1, SF3A1, SF3A2, SF3B2, SF3B4, SFT2D2, SGMS1, SGSH, SH2B2, SH2D3A, SH2D4B, SH3GLB1, SH3TC1, SHANK1, SHB, SHC1, SHKBP1, SHMT2, SHOC2, SHPRH, SIDT1, SIDT2, SIPA1, SIRAL2, SIT1, SKA3, SKIL, SLAIN1, SLC16A11, SLC16A6, SLC17A7, SLC17A9, SLC22A4, SLC23A1, SLC25A1, SLC25A19, SLC25A23, SLC25A42, SLC25A44, SLC26A6, SLC29A1, SLC30A5, SLC35D1, SLC35F2, SLC35F5, SLC38A1, SLC39A6, SLC39A8, SLC44A2, SLC49A4, SLC4A1AP, SLC71A1, SLC9A6, SLFN5, SMAD6, SMAD7, SMARCC1, SMARCD1, SMARCD2, SMIM11, SMIM45, SMIM7, SMN1, SMPD3, SMYD5, SNAI3, SNIP1, SNN, SNRNP35, SNRPC, SNRPD3, SNU13, SNUPN, SNX17, SNX22, SNX3, SNX6, SOCS1, SOD2, SOS2, SOX18, SPACA4, SPAG4, SPAG9, SPATA2L, SPATA4, SPATA7, SPG21, SPI1, SPIB, SPIN4, SPMIP2, SPMIP3, SPN, SPR, SPRED2, SPRTN, SPRY2, SPSB2, SPX, SRBD1, SRGAP1, SRP9, SS18, SSBP2, SSBP4, SSH2, SSR4, ST3GAL3, ST6GALNAC4, STAM, STARD9, STAU2, STEAP3, STIM2, STK35, STK39, STPG2, STRN, STX1A, STX7, SUCLG1, SUCO, SULT1A4, SUN1, SUPT20H, SUSD2, SUSD3, SUSD4, SUSD6, SWSAP1, SYAP1, SYCE2, SYDE2, SYK, SYNGR4, SYNRG, SYPL1, SYT3, SYT5, SYVN1, SZRD1, TAB1, TAF13, TAF4B, TARP, TATDN2, TATDN3, TBC1D10C, TBC1D13, TBC1D22A, TBC1D23, TBC1D9, TBPL1, TBX6, TBXA2R, TCEA2, TCEANC2, TCF3, TCF7, TCFL5, TCHP, TCIRG1, TCP11L2, TDG, TEDC1, TEKTIP1, TENT5B, TENT5C, TESK1, TET3, TEX19, TFF3, TFR2, TFRC, TGFB1I1, TGIF2-RAB5IF, THAP1, THAP3, THAP5, THEM4, THEM6, THOC5, THOC6, THSD7A, TIFAB, TIMM10, TIMM13, TIMM44, TIPARP, TIPRL, TK1, TLCD1, TLE6, TLR10, TLR9, TM2D3, TM9SF1, TMBIM4, TMCO1, TMED10, TMEM116, TMEM129, TMEM130, TMEM131L, TMEM161A, TMEM165, TMEM167B, TMEM18, TMEM184A, TMEM242, TMEM243, TMEM267, TMEM273, TMEM35B, TMEM37, TMEM38A, TMEM42, TMEM50A, TMEM54, TMEM88, TMPRSS3, TNFAIP3, TNFRSF13B, TNFRSF14, TNFRSF18, TNFRSF1B, TNFSF9, TNRC18, TOB2, TOM1, TOMM20, TOR1B, TOR3A, TOR4A, TP53BP2, TPD52L2, TPMT, TPP1, TPRN, TRAF4, TRAFD1, TRAIP, TRAPPC2, TRAPPC4, TRIB1, TRIB3, TRIM33, TRIM38, TRIM4, TRIM72, TRIM8, TRIO, TRIP10, TRIP6, TRMT61A, TRPT1, TSC1, TSC22D1, TSC22D2, TSC22D4, TSEN34, TSPAN12, TSPAN3, TTBK2, TTC16, TTC17, TTC7A, TTC8, TTC9C, TTYH3, TUBA1A, TUBA4A, TUBA4B, TUBB2B, TUBB4A, TUT4, TXNDC11, TXNDC16, TXNIP, TYROBP, U2AF2, UBA1, UBALD1, UBAP2, UBAP2L, UBC, UBE2A, UBE2Q1, UBE2Q2, UBE2R2, UBE2V2, UBE2W, UBIAD1, UBN1, UBR4, UBR5, UBXN1, UCKL1, UCP2, UGP2, ULK3, UMODL1, UNC13D, UNC45A, UNC50, UPF3A, UPF3B, UPP1, UQCC2, UQCC4, UQCRC2, USB1, USF1, USP16, USP3, USP31, USP53, USP9X, UXS1, VAPA, VASN, VASP, VAV1, VDAC3, VEGFB, VIM, VMA12, VPREB3, VPS26C, VPS28, VPS37C, VPS45, VPS4B, VTN, VWA1, WAPL, WASF1, WASHC4, WBP4, WDFY2, WDFY4, WDR13, WDR17, WDR18, WDR3, WDR37, WDR48, WDR76, WDR77, WDR81, WDR82, WDR90, WEE1, WNT3A, WWOX, XPR1, XXYLT1, YAE1, YARS1, YBX3, YDJC, YEATS2, YKT6, YTHDF2, YWHAE, YWHAG, YWHAZ, ZBED11, ZBED4, ZBTB18, ZBTB2, ZBTB21, ZBTB26, ZBTB37, ZBTB4, ZBTB48, ZBTB7B, ZC3H12D, ZC3H15, ZC3H4, ZC3HAV1, ZCWPW1, ZDHHC4, ZEB1, ZFAND3, ZFP3, ZFP62, ZFTA, ZHX1, ZHX2, ZMAT3, ZMIZ1, ZMYM5, ZMYND12, ZMYND8, ZNF12, ZNF124, ZNF143, ZNF160, ZNF202, ZNF254, ZNF267, ZNF274, ZNF296, ZNF317, ZNF333, ZNF335, ZNF341, ZNF345, ZNF383, ZNF425, ZNF428, ZNF432, ZNF438, ZNF449, ZNF473, ZNF48, ZNF496, ZNF512, ZNF518A, ZNF527, ZNF546, ZNF555, ZNF583, ZNF584, ZNF589, ZNF593, ZNF605, ZNF639, ZNF646, ZNF652, ZNF7, ZNF732, ZNF764, ZNF768, ZNF77, ZNF771, ZNF775, ZNF785, ZNF823, ZNF837, ZNG1A, ZNRD2, ZSCAN21, ZSWIM6, ZSWIM8, ZYG11A
Column: jci-132-160767-s182.xlsx-EBF1_associated-A1BG
Caption: Supplemental table 3

Paper: PMC9753996 (part 1 of 2)
